Paper: PMC7564597
Source: Rummagene, which extracts columns of genes from supplementary tables. Genes are given as human symbols even where the study used another organism, and not in the table's order.

Column: genes-11-01019.nxml--Gene
Caption: Twenty candidate coding genes (**Table 2**)  Candidate genes in the QTLRs, by location (Galgal4)CSTALAG3C1SADAMTS5SUPT20HFLT3RELTTRANK1CTNNA2HAVCR1TIMD4SOCS1TAP1IL4I1TLR4BRINP1CD7TAGLNTREML2CD79B
Genes (20): ADAMTS5 BRINP1 C1S CD7 CD79B CSTA CTNNA2 FLT3 HAVCR1 IL4I1 LAG3 RELT SOCS1 SUPT20H TAGLN TAP1 TIMD4 TLR4 TRANK1 TREML2
